Gene lists read by software from the paper's tables and supplementary files (Rummagene). Names were converted to human gene symbols, whatever the organism studied; row order is not kept.

Genes (7): FANCB, FANCC, FANCD2, SP1, SP2, SP3, SP4
Column: v1.xml-Table_4-Lusaka_n_500

Paper: PMC13815278
